Paper: PMC6676129
Gene lists read by software from the paper's tables and supplementary files (Rummagene). Names were converted to human gene symbols, whatever the organism studied; row order is not kept.

Column: CAS-110-2590-s003.docx-0-ABL1
Caption: amplicons covering approximately 2790 COSMIC mutations from 50 oncogenes and tumor suppressor genes (Table **S1**)  Click here for additional data file
Genes (9): AKT1 ALK APC ATM BRAF CDH1 CDKN2A CSF1R CTNNB1

Column: CAS-110-2590-s003.docx-0-EGFR
Caption: amplicons covering approximately 2790 COSMIC mutations from 50 oncogenes and tumor suppressor genes (Table **S1**)  Click here for additional data file
Genes (9): ERBB2 ERBB4 EZH2 FBXW7 FGFR1 FGFR2 FGFR3 FLT3 GNA11

Column: CAS-110-2590-s003.docx-0-GNAQ
Caption: amplicons covering approximately 2790 COSMIC mutations from 50 oncogenes and tumor suppressor genes (Table **S1**)  Click here for additional data file
Genes (9): GNAS HNF1A HRAS IDH1 IDH2 JAK2 JAK3 KDR KIT

Column: CAS-110-2590-s003.docx-0-KRAS
Caption: amplicons covering approximately 2790 COSMIC mutations from 50 oncogenes and tumor suppressor genes (Table **S1**)  Click here for additional data file
Genes (9): MET MLH1 MPL NOTCH1 NPM1 NRAS PDGFRA PIK3CA PTEN

Column: CAS-110-2590-s003.docx-0-PTPN11
Caption: amplicons covering approximately 2790 COSMIC mutations from 50 oncogenes and tumor suppressor genes (Table **S1**)  Click here for additional data file
Genes (9): RB1 RET SMAD4 SMARCB1 SMO SRC STK11 TP53 VHL

Column: CAS-110-2590-s003.docx-1-Gene
Caption: amplicons covering approximately 2790 COSMIC mutations from 50 oncogenes and tumor suppressor genes (Table **S1**)  Click here for additional data file
Genes (23): ABL1 ALK APC ATM CDKN2A CSF1R EGFR ERBB2 ERBB4 FBXW7 FGFR1 FGFR3 GNAQ KDR KIT MET PDGFRA RB1 RET SMAD4 SMARCB1 SMO TP53

Column: CAS-110-2590-s003.docx-2-Gene
Caption: amplicons covering approximately 2790 COSMIC mutations from 50 oncogenes and tumor suppressor genes (Table **S1**)  Click here for additional data file
Genes (22): ABL1 ALK APC ATM BRAF ERBB2 FBXW7 FGFR3 GNAQ HNF1A KDR KIT KRAS MET PDGFRA PIK3CA RB1 RET SMAD4 SMARCB1 SMO TP53
